Source: Rummagene, which extracts columns of genes from supplementary tables. Genes are given as human symbols even where the study used another organism, and not in the table's order.

Genes (18): ABO, ACOXL, BABAM1, BCL2L11, BNC2, HNF1B, INCENP, MLLT10, PAX8, PRC1, RSPO1, SAXO1, SKAP1, SMC2, TERT, TIPARP, TTC28, WNT4
Column: media-2.xlsx-ST3-Unnamed_6

Paper: PMC10942532
